Paper: PMC10843644
Gene lists read by software from the paper's tables and supplementary files (Rummagene). Names were converted to human gene symbols, whatever the organism studied; row order is not kept.

Column: v319.xml-Table_1-Nearest_Gene
Genes (20): APOE CDKN1A COL4A2 GIGYF2 HDGFL1 HHIPL1 HNRNPD LPA PCSK9 PHACTR1 PID1 RHOA SCARB1 SERPINH1 SHROOM3 STN1 TRIB1 TRIM5 UNC5C WT1

Column: v319.xml-Table_3-Nearest_Gene
Genes (17): ABO APOB BMP1 CDC25A CPLX4 FER HNRNPUL1 KLF4 LPL N4BP2L2 NGF PCSK9 PSRC1 R3HCC1L SCARB1 ZC3HC1 ZNF827
